Paper: PMC4057330
Source: Rummagene, which extracts columns of genes from supplementary tables. Genes are given as human symbols even where the study used another organism, and not in the table's order.

Column: cmar-6-267.pdf-7-ID
Genes (16): ATF3, CDC6, CXCL2, CXCL8, DDIT3, GCLC, HGF, HMGCS1, HMOX1, HSPA1B, IL6, MSMO1, PLIN2, UGDH, UPP1, ZFP36
